Paper: PMC5929300
Gene lists read by software from the paper's tables and supplementary files (Rummagene). Names were converted to human gene symbols, whatever the organism studied; row order is not kept.

Column: blc-4-blc170159.nxml--Gene
Caption: variation in genes involved in chemical carcinogenesis, DNA repair, and cell cycle pathways. In **Table 1**  Annotated pathways and genes for the variants selected in this metaanalysis (MA), and those identified by the bladder cancer GWAS and pooled analysis (PA). In bold, the variants that provided statistical significant meta-risksMAIN PATHWAY : Chemical carcinogenesisGSTM1GSTT1GSTP1NAT2NAT1CYP1B1CLK3/CYP1A2UGT1A8/UGT1A10MAIN PATHWAY : One carbon pool by folateMTHFRPATHWAY : Base excision repairAPEX1XRCC1MAIN PATHWAY : Nucleotide excision repairERCC2ERCC4ERCC5XPCMAIN PATHWAY : Homologous recombinationXRCC3NBNMAIN PATHWAY : Cell cycleCCND1CCNE1MYC/POU5F1B/PVT1MYC/BC042052/CASC11MAIN PATHWAY : PeroxisomeSOD2MAIN PATHWAY : Ubiquinone and other terpenoid-quinone biosynthesisNQO1OTHER PATHWAYSACTRT3/MYNN/TERC/LRRC34TERT/CLPTM1LTP63JAG1TMEM129/TACC3/FGFR3NO PATHWAY ANNOTATEDCWC27NRCDKAL1JRK/PSCALSPSLC14A1SLC14A2C20orf187/ LOC339593CBX6/APOBEC3A
Genes (25): CDKAL1, NBN, SOD2, ERCC5, GSTP1, ERCC2, SLC14A2, MTHFR, NAT2, TP63, NQO1, XRCC1, CYP1B1, GSTM1, JAG1, GSTT1, APEX1, SLC14A1, XPC, XRCC3, CCNE1, ERCC4, NAT1, CCND1, CWC27
